Paper: PMC7401943
Gene lists read by software from the paper's tables and supplementary files (Rummagene). Names were converted to human gene symbols, whatever the organism studied; row order is not kept.

Column: etm-20-03-2730.nxml--Gene
Caption: module. PubMed Gene was used to obtain the corresponding gene names, abbreviations and functions (**Table III**)  Functional roles of hub genesCNN1CSRP1MYLKMYH11EFEMP2FBLN1MFAP4FBLN5
Genes (8): MFAP4 MYLK MYH11 FBLN5 CNN1 CSRP1 FBLN1 EFEMP2
